Source: Rummagene, which extracts columns of genes from supplementary tables. Genes are given as human symbols even where the study used another organism, and not in the table's order.

Genes (180): ABTB2, ACSL4, ACSS3, APCS, APOB, APOC1, APOH, APOM, AQP4, ARL6IP1, ATF3, ATP13A2, ATP5IF1, ATP6V1H, B3GALT1, BTC, C3, C4B, C5, CAV1, CCDC137, CCPG1, CDKN1A, CEL, CEP97, CFH, CHTOP, CIRSR, CNBP, CNTRL, COL18A1, COPS3, CPA1, CPB2, CRELD1, CRELD2, CRIP1, CTRB1, CXCL12, DEDD, DIP2A, DMBT1, DNAJC12, DNAJC15, DUSP1, DYNLL2, EIF4B, ELF1, ELOVL1, ENO3, EPM2A, ESRRA, ETNPPL, FBXO21, FDFT1, FGL1, FIS1, FRMD4B, FTSJ3, FYB2, G0S2, GC, GCKR, GHR, GPCPD1, GPSM3, GRN, H1-4, HAUS2, HIC2, HMGCR, HNF1A, HP, HSD3B1, HYPK, IGFBP4, IL13RA1, IL6ST, IMPDH2, ITIH3, ITM2B, JCHAIN, JMJD6, KRT19, LARP4, LGALS2, LIN37, MACO1, MAFF, METTL21A, MGME1, MIB2, MICOS10, MPDU1, MSMO1, MT-CO3, MT-ND3, NAPSA, NIFK, NOP16, NPL, NR1H4, NTM, ORM1, ORM2, PCSK9, PDCL, PDE12, PDE7B, PDIA2, PDZRN3, PHF14, PIGR, PKD2, PLIN2, PNPLA2, PPP1R3B, PRG4, PRLR, PROX1, PSAP, PSIP1, PSMD10, RAB11A, RASSF1, RBIS, RCL1, REXO4, RING1, RPL34, RPL36, RPS27, RSL24D1, SAA1, SAA2, SAA4, SARNP, SCD, SDC2, SDC4, SECISBP2L, SEMA3E, SEMA4B, SERPINA10, SFT2D3, SH3BP5, SLC16A12, SLC25A47, SLC30A10, SLC39A14, SLC3A1, SMC6, SQLE, SREBF1, STEAP4, STON1, SULT1A1, SURF2, SYF2, TMA7, TMEM144, TMEM176A, TMEM176B, TMEM208, TMEM87B, TNIP2, TOPORS, TSR2, TTR, UBL3, UCKL1, UTP11, VPS36, WDR53, WDR82, XYLT2, YIPF5, ZCCHC10, ZFP36L1, ZG16
Column: 204_2022_3281_MOESM1_ESM.docx-0-Protein
Caption: Supplementary file1 (DOCX 83 KB)

Genes (210): ABCA3, ABHD11, ACOT13, ACOT2, ACOT4, ADH1A, AIF1, AKAP12, ALDH1B1, ANAPC2, ANXA1, APOB, AQP8, ARL6IP4, ATF3, ATP2A3, ATPAF2, B3GALT1, BCL3, BNIP3, BOD1L1, BPGM, C3, C4B, C5, CA1, CA2, CA5A, CA5B, CAMP, CAVIN3, CD163, CD177, CD300LG, CDADC1, CDKAL1, CDKN1A, CEL, CFH, CGNL1, CHAMP1, CHTOP, CIB1, CLEC3B, CLEC4F, CORO1A, CPA1, CTDNEP1, CTRB1, CTSG, CXCL12, DBR1, DGUOK, DMBT1, DNAJB9, DNAJC12, DPH5, EGFR, EIF3G, ELOVL1, ENG, ENTPD5, EPHA2, ERP29, ETS2, ETV6, EXT1, F13A1, FGL1, FIS1, FMO3, FMR1, FNDC3B, FOLR2, FYTTD1, GCSH, GHR, GPATCH4, GRN, GRPEL1, GSTA1, HDLBP, HIC2, HMGCR, HNF1A, HOGA1, HP, IFT25, IL6ST, IMPDH2, INIP, ISCA1, ISG15, ITGAM, ITIH2, ITIH3, JCHAIN, JUNB, KIAA1671, KTN1, LONP1, LRP1, LRRC59, LTF, MACO1, MAFF, MAFK, MAP2K3, MAP7, MAPRE2, MBL2, MGAT5, MICOS10, MMP9, MMRN1, MPO, MPST, MRPL42, MSMO1, MTHFD1L, MTSS1, MTUS1, N4BP2L1, NCF4, NFIA, NPL, NR1D1, NRP1, NTM, NUCKS1, NUDT7, ORM1, OXSM, PABPC1, PARP1, PDIA2, PER3, PHF14, PID1, PIEZO1, PIGR, PLCG2, PLD1, PLG, PLIN2, PML, PNPLA2, POLR1G, PPIF, PPP1R3B, PRDX3, PRG4, PRLR, PRR12, PSIP1, PTPRD, RAB11A, RASSF1, RBIS, RBM3, RC3H1, RPLP1, RRAGB, RRBP1, RRN3, RSAD2, RXRA, S100A4, S100A6, S100A9, SAA1, SAA2, SAA4, SARNP, SCN2A, SDC4, SDR42E1, SERPINA7, SH3PXD2A, SLC16A12, SLC16A2, SLC2A3, SLC30A10, SLC31A2, SLC38A4, SLC39A14, SLC6A12, SMOC1, SND1, SOAT1, SREBF1, SRI, SUCLG2, TDRD1, TECPR1, TGFB1, THBS1, TMEM35B, TMEM87B, TOX, TP53, TREML1, TSR2, TSTD3P, TUFT1, WDR53, WDR82, XPA, ZG16, ZNF106
Column: 204_2022_3281_MOESM1_ESM.docx-1-Protein
Caption: Supplementary file1 (DOCX 83 KB)

Genes (35): ACOT4, CEP97, EIF2A, ELOVL1, ENTPD5, ERAP1, ERP29, ERVMER34-1, F13A1, FMR1, GC, GNL3, JMJD6, KTN1, MARK3, MMP9, MTUS1, NR1H4, NUDT7, ORM1, PALLD, PARP1, PDIA4, POLR2A, PRG4, PTPRD, SCD, SDC2, SERPINA10, SLC3A1, SURF2, SYNE2, UTP11, XPNPEP1, ZFP36L1
Column: 204_2022_3281_MOESM1_ESM.docx-2-Protein
Caption: Supplementary file1 (DOCX 83 KB)

Paper: PMC9151551
